Gene lists read by software from the paper's tables and supplementary files (Rummagene). Names were converted to human gene symbols, whatever the organism studied; row order is not kept.

Genes (8): USP3, GOSR2, PRDM6, HMGA2, LOXL1, CFDP1, SMG6, PDE3A
Column: 41467_2018_3252_MOESM10_ESM.xlsx-Sheet1-Supplementary_Data_7_Association_of_reported_aortic_root_size_variants_on_aortic_valve_stenosis
Caption: size variants15 for association with AS in Icelandic and UK Biobank datasets (Supplementary Data **7**)  Supplementary Data 7

Genes (55): HDAC9, GOSR2, ADTRP, CDKN2B, IL6R, WDR12, COL4A1, VAMP5, SMARCA4, APOC1, SLC22A4, LPA, ZC3HC1, JCAD, ANGPTL4, PHACTR1, GUCY1A1, MORF4L1, ABO, LPL, PROCR, LMOD1, SCARB1, TAF1A, PLG, PCNX3, PARP12, MRAS, UBE2Z, TNS1, ATP1B1, ANKS1A, ABCG8, TCF21, FURIN, SMG6, DHX38, KCNK5, CNNM2, COL4A2, SH2B3, ZPR1, BCAP29, NOS3, ARHGAP26, NECTIN2, ATP2B1, PLPP3, MIA3, LDLR, C12orf43, FLT1, SERPINH1, HHIPL1, LIPA
Column: 41467_2018_3252_MOESM7_ESM.xlsx-Sheet1-Supplementary_Data_4_The_effect_of_established_coronary_artery_disease_CAD_variants_on_CAD_and_aortic_valve_stenosis_AS
Caption: The frequent comorbidity of CAD and AS20, together with the similarities in histopathology**4**  Supplementary Data 4

Paper: PMC5840367
